Paper: PMC11281304
Source: Rummagene, which extracts columns of genes from supplementary tables. Genes are given as human symbols even where the study used another organism, and not in the table's order.

Column: sensors-24-04650.nxml-Table_3-Fun
Genes (8): ATP5PF, F10, F2, F3, F5, F7, F8, F9
